Gene lists read by software from the paper's tables and supplementary files (Rummagene). Names were converted to human gene symbols, whatever the organism studied; row order is not kept.

Genes (5): ADARB2, CACNA1C, NOL4, SNTB1, UNC13A
Column: v1.xml-Table_4-1-LOD_Interval_cM_Mb

Paper: PMC3797235
